Paper: PMC4728380 (part 2 of 3)
Gene lists read by software from the paper's tables and supplementary files (Rummagene). Names were converted to human gene symbols, whatever the organism studied; row order is not kept.

Column: ncomms10153-s11.xlsx-M14278-SCHLOSSER_MYC_TARGETS_AND_SERUM_RESPONSE_UP
Caption: Supplementary Data 10Gene sets
Genes (47): SRP72, UCK2, METAP1, CEP68, TMED3, PRMT1, SCAMP1, ATP1B3, GRPEL1, FXN, SLC7A5, SNRPB, TSR1, LMNB2, NME1, PRR3, ODC1, PTDSS1, THOP1, FAM216A, DDB1, NOP2, ATP2A2, POLR1F, ZNRD2, EIF1AX, EIF5B, AMD1, ILF3, PPRC1, GEMIN4, COMT, ZNF263, LSM7, RCN1, SRSF2, CAMKK2, USP13, CCDC86, GSPT1, MYC, SLC1A5, ATXN10, BAG1, INTS10, SLC39A14, VDAC1

Column: ncomms10153-s11.xlsx-M2069-BILD_MYC_ONCOGENIC_SIGNATURE
Caption: Supplementary Data 10Gene sets
Genes (194): AHNAK, MON1A, CDK4, EPS8L1, NTF4, FGFBP1, BMAL1, ADISSP, PLEC, ATIC, OSBP2, FGD6, NOL6, CGN, UBE2D4, SORL1, UTP25, NLRP1, TRMT1, UTP20, INTS6L, MAP3K6, RABEPK, METTL1, DGKA, RRP9, ALS2CL, MCOLN2, GPATCH4, ZNF667, WSB1, WDR12, ZBED2, DKC1, HS6ST2, ECE2, DDX10, FAM168A, SESTD1, HK2, UTP4, TFB2M, NOLC1, NIT1, NGFR, PHB1, GOLGA2, KHNYN, CCDC86, NOP56, H2AC6, CFLAR, KICS2, HSPA6, DUSP2, NPM1, SLC19A1, NDE1, HSPD1, CCNG2, SLITRK6, LTBP2, ABCC3, OR2A4, TMEM97, IPO4, PHF1, PDP1, FARSA, STMN3, ADGRF1, ERBB3, CYTH2, ANAPC1, UBIAD1, NCR3LG1, DCAF4, MEAK7, GPD1L, SPTAN1, TAF4B, ALDH1B1, COL5A1, ADAMTS15, SLC29A2, NUCLEOLIN, TGM1, CDK2, COL8A2, GNL3, AGPAT5, RHBDF1, RPP40, UTP14A, NOP2, EMP1, RUNX1, MICAL1, DHRS1, MCRIP2, PCOLCE2, SFXN4, NUFIP1, DAB2, COL1A1, PMM2, SCFD2, TUBA1A, PFKM, NLE1, PA2G4, ALG3, FAM86B1, FARSB, DDX28, ERVMER34-1, AIMP2, SLC6A15, MKNK1, BOP1, PCYOX1L, CDCA8, DUSP22, SMURF1, TRIOBP, FGF11, UBALD1, FAM193B, PAICS, NRP1, RCL1, SLC12A8, LSG1, ANGEL1, MST1R, PLAU, ERCC1, VMP1, SERPINB1, CIART, EXOSC5, ACSS2, LAMC2, PRR5, SORD, SSH3, AKAP12, PTRH2, PES1, DHODH, BEND3, DDAH2, SLC6A8, ATP2B4, PLEKHG2, PC, CCDC78, XPO5, DUOX1, GPRC5A, IMP4, TNFAIP2, YPEL3, MYC, NOP16, PNPT1, GEMIN5, WDR74, TINF2, MYBBP1A, VAMP1, TCOF1, KCNQ5, MRTO4, MTMR11, SMTN, PLD6, NFKB2, RNF213, FLAD1, BID, PDLIM7, FCHSD1, TGM2, SRM, SUPV3L1, ABL2, ADAM8, BMAL2, CCDC137, TTLL12, DDX18, BCS1L, IRF9

Column: ncomms10153-s11.xlsx-Seitz_Burkitt-SEITZ_MYC_TARGETS_BURKITT
Caption: Supplementary Data 10Gene sets
Genes (396): RGS14, PLCG2, SOX12, ATG16L2, IRS1, YBX1, BICD1, HMGA1, TSSC4, DTX1, SLC35E1, RNF44, BAP1, CYREN, FHIT, MYNN, E2F3, ARID2, MRPL48, TMEM39A, CIRBP, NEK6, COA7, MAT2A, LAPTM5, NINJ1, EIF5B, SYF2, ZNF395, AP5S1, NFATC3, IVNS1ABP, TGFBRAP1, COXFA4L2, RHOH, ENTREP3, TSNARE1, MAP2K3, JADE2, GRSF1, TENT4A, KDM6B, ANKRD28, GFOD1, TNFRSF14, MAD2L1BP, SLC39A13, BTF3, HNRNPF, ESPNL, ZBTB10, ETV6, AP1M2, RGS10, ARPC1B, ANP32A, TUBB2B, CPLANE2, PPIL1, NIPA2, SIK1, ST14, RAB35, GPR17, CAPRIN1, RASSF1, GNB1, SLC2A1, XPO1, GRINA, DNAJB12, ADK, UFSP1, STIP1, ANKRD23, CEP85L, DIPK2A, TYSND1, KLF16, SEC24D, BLNK, HLA-DOA, HPDL, HMGN4, PTDSS2, ELOVL6, CTDSP1, ACY1, SLC29A1, CALM2, INSR, HSPA8, RPS12, MRPL36, CDC25A, TUBA1C, TEX19, ZNF736, FNBP4, STAG1, NAA40, SFT2D3, MBLAC2, PABPC1, ANP32B, C15orf62, EBF1, GRK2, EXOSC2, BICD2, GRID1, SCAF11, ADORA2A, TUBB, DCLRE1C, DUSP28, KLF10, ELP6, HES1, SMIM12, ARID3A, AUTS2, LRRFIP1, GTF2I, KAT6A, ZNF696, SYNGAP1, LRFN4, CTCF, ZDHHC14, FOXO3, IPO7, MMP23B, CALCOCO1, SYK, UBTF, CDT1, OTULIN, TBL1XR1, TOR4A, KIF2A, NFATC1, SFPQ, ABHD6, TESK1, NFX1, FAM163B, ENTR1, NPM1, TUBA1B, TMEM123, CALD1, SERBP1, SLC6A6, BEND3, FAR1, HDAC7, HP1BP3, NPHP4, PRRC2B, CUX1, LY9, RFTN1, LYPLA1, CCAR2, TUT1, JTB, VOPP1, QSOX2, MIDEAS, DPYSL2, RGS16, SYVN1, PRCC, CCDC69, SPIB, ZNF639, PIK3C2B, SCYL1, QSER1, TASOR, LIMK1, SLC43A3, TRIM41, ZNF250, NSMF, GINS3, ILDR1, GATD3, RAD23B, CALML6, ACY3, SEC13, KLHDC4, SHISAL2A, TNIP2, PATZ1, ENG, FCRLB, ODC1, RNF168, CNBP, RO60, ZBTB7A, ACSF3, PTGES3, PRR7, EIF2B5, ACTL8, AMN, BCAS4, ALDH3B2, SRM, CNOT8, DCAF17, GATD1, NFRKB, OAZ1, NFKB2, HNRNPAB, PRDM2, RASSF2, TOLLIP, RASGRP2, CSRNP1, PIK3AP1, BCOR, CCDC88C, DDIT4, BEND4, PPIF, LRRC8D, DIPK1A, TBC1D22A, TLR9, SH2B2, GET4, XXYLT1, MEF2D, HSP90AB1, LRIG1, CD22, THAP9, SYNCRIP, MYL6B, CHRAC1, PMVK, PPIA, ADIPOR2, EGR1, TBC1D14, FOXN2, SETD7, LDB1, DALRD3, RIMS3, DNAJC10, CACYBP, LUC7L2, RNF121, ETS1, CAMK1D, AZIN1, FLI1, CHID1, LIME1, EPB41, TMEM131L, HSPE1, PAX5, MEMO1, WNT10A, PIGX, SNX32, ZNF282, MAD1L1, GALNT14, NUP210, NRN1, SLC25A36, HNRNPD, FAM241A, COTL1, PMF1, NR4A3, PHPT1, PTMA, TARBP1, SLC9A1, ZC3H10, TRIB1, UBALD2, TEX44, ZHX2, DCAF13, PARK7, UNC93B1, FERMT3, NBEAL2, GORASP2, ESRRA, ACBD5, GLCCI1, IQSEC1, ZNF804A, MPND, CCM2, SMAD3, LRRC34, TREX1, BCL11A, BRAT1, TERT, CD164, E2F5, LYRM7, ZNF425, CSK, SMARCC1, ADCY3, TASOR2, STAT6, IPMK, ARPC5L, EFNA3, PPP2R5C, PUS7, TIAL1, TMEM198, DGKD, ARFGAP2, FAM78A, RPRD2, USP6NL, AP4M1, PCBD2, PDE8A, ZNF367, UCP2, PA2G4, GDI2, RPS14, PPARGC1B, FKBP2, GAPDH, SLC43A1, XYLT1, SLC25A22, SLC33A2, MCFD2, BOD1, MAZ, ARL14EP, PPM1A, CXXC5, UBR4, GOLIM4, SLC25A38, THEM6, ZC3H6, ZNF860, CAPN10, KMT2A, AP3M2, ORAI2, TRIM14, FKBP5, LASP1, IGF2BP3, MKLN1, IRF2BP2, ADAR, ZFP36L2, ARID1A, FASN, LEF1, MYCBP2, ZC3H3, SLC6A9, ZBTB7B, CUL1, CLPTM1L, KLF13, HIVEP2, DCP1B, POLR2H, RAI1, RNF187, SLC38A2, STT3A, CYC1, TRAF3IP2, BRIX1, PTPN7, MNT, LMNB1

Column: ncomms10153-s11.xlsx-M2477-ALFANO_MYC_TARGETS
Caption: Supplementary Data 10Gene sets
Genes (238): CSE1L, CLK1, SDC4, PLAU, KIF3C, MME, E2F5, RBM5, CYTIP, CD1D, LARP1, FAM216A, DAB2, PAFAH1B3, ABCA3, GAS6, FRZB, SMTN, TOMM40, RSL24D1, RUNX3, IGFBP1, MYCBP, MAP1B, DDX17, EPHA1, PDCD11, DUSP2, PCDH8, CDK2AP2, MGLL, GREM1, ZNF177, SMPD4, EIF2B1, CCN1, DLST, RER1, SYNGR2, FILIP1L, SLC20A1, TRIP6, RBP1, DSG1, PPP6C, SURF2, UBE2K, ATP8A1, ATP8B1, CCL2, IMPDH1, S100A10, LAPTM4A, TRAP1, PXN, EEF1A1, TCF7L2, ACTR1A, HS3ST1, SNRPD1, ADCY3, PTPRN2, ECPAS, CAMKK2, MMP17, HERPUD1, SMPD1, GNPDA1, LY6E, PCYT1B, ITGB5, HSPA1L, EMP1, DDX21, ID3, TACC2, ITGA7, AFAP1, FARSA, CELSR3, PLAUR, PNP, HOXC9, GNAI2, IMP4, BLM, PPAT, SLC12A1, RND2, TIMP2, RBBP7, GOSR1, MSTN, VCL, AATF, CD59, LTBP1, DHCR7, CLCN7, SDCBP, TGFB1I1, TTLL12, CPN1, SLC39A6, DNAJC11, SDC1, SVIL, MVP, OXCT1, PGAM2, AKAP1, GSN, TP53BP2, ADM, MDN1, EHD1, PHLDA1, MAG, TCOF1, ATP1B1, SLPI, LASP1, GLOD4, PICALM, ENPEP, SLC16A1, ADD3, NPAS1, CRIP2, AKAP12, ARPC5, SNU13, MYL6, RSL1D1, ATF7, BLMH, TARBP1, LRRC17, SOX9, TATDN2, CDKN1C, LARGE1, LDLRAD4, ABCF2, KCTD12, CPNE3, CTSK, GPD1L, CSRP1, CTNND1, QDPR, RASSF4, KCNH2, TFAP4, PPP1R15A, PON1, SPARC, TUFM, NBL1, DKK3, PCCA, FLOT1, PES1, MCL1, DDB2, ACKR3, CDX1, MMADHC, ABCC5, TLE5, MARCKS, STOM, MYL12A, GAD2, ZEB1, PDLIM4, COPB1, RUVBL1, ARL6IP1, EBNA1BP2, TCF19, CDC42EP3, ITGA6, STC1, METAP1, DESI1, GPR143, MTIF2, KIAA0930, HMGB3, FGA, RAPGEF2, PPIF, NPC2, KCNN4, BMP4, TGM2, QSOX1, PEX5, UCK2, PAICS, PDIA5, GLDC, WBP1L, MXI1, MYBL2, MYLK, DNAJB6, ANXA7, TGFB2, CCNA1, ASB13, KARS1, CCNI, MYC, RAB5B, AGRN, PTPN12, CLCN2, AK4, FKBP4, PYGB, IRF1, RCC1, NOP56, STMN1, ANXA1, PLK4, CTH, RRP12, CACNB2, PLEC, XK, FYN, PSMG1, PYCR1, RAP1GAP, VCP

Column: ncomms10153-s11.xlsx-M12243-SCHUHMACHER_MYC_TARGETS_UP
Caption: Supplementary Data 10Gene sets
Genes (79): ODC1, UCHL3, PAICS, POLR2H, RCC1, RABEPK, HSPE1, DHODH, RANBP1, SLC20A1, FASN, RRS1, CDK4, CYCS, MEST, GRSF1, SRPK1, GCSH, FXN, RRP1B, CTSC, ABCE1, VARS1, LRP8, AUH, CAD, TBL3, SRM, PRPS2, CEBPZ, MTHFD1, MGST1, FABP5, DDX10, VRK1, MXI1, ZNF239, SORD, BOP1, DDX21, TMEM97, PYCR1, SLC39A6, NME1, SLC39A14, CYP51A1, TRAP1, DCUN1D4, SLC16A1, EXOSC2, AK4, PEBP1, ATP1B3, RPIA, LDHA, MYC, PNO1, NAMPT, AHCY, AIMP2, PPAT, PRDX4, CTPS1, PUM3, EBNA1BP2, TARBP1, NEFH, ACSL1, EXOSC7, FKBP4, NOLC1, AKAP1, TFRC, MRPL3, UCK2, IARS1, POLD2, IMPDH2, GPD1L

Column: ncomms10153-s2.xlsx-RT-qPCR_data-Validation_of_RNA-seq_data_by_RT-qPCR_analysis_Values_from_each_independent_experiment_are_displayed
Caption: Supplementary Data 1Expression data for all genes sequenced in HFF MYC-ER
Genes (27): SLC25A22, CAMKK1, NPW, NPR3, CLN6, FABP5, MYBBP1A, CCND2, PAICS, MRTO4, RTKN, IARS1, LONP1, RNF207, DDX21, NOLC1, AMD1, EIF4EBP1, PDLIM4, POLR1B, TYSND1, NUCLEOLIN, MRAS, MDN1, EXOSC5, EARS2, ODC1

Column: ncomms10153-s4.xlsx-Human_RT-qPCR_primers-Supplementary_Data_3
Caption: Supplementary Data 3RT-qPCR and ChIP-qPCR primers
Genes (30): EXOSC5, EIF4EBP1, CLN6, DDX21, SLC25A22, MRTO4, NPR3, ODC1, MDN1, PDLIM4, MRAS, BPTF, RTKN, CCND2, NUCLEOLIN, TYSND1, AMD1, RNF207, GAPDH, IARS1, EARS2, PAICS, FABP5, MYBBP1A, POLR1B, NOLC1, CAMKK1, LONP1, NPW, HPRT1

Column: ncomms10153-s4.xlsx-ChIP_qPCR_primers-Human_qPCR_primers_used_for_ChIP_and_DNAseI_hypersensitivity_assays_Fig_2c_d_3a_b_and_Supplementary_Fig_3e
Caption: Supplementary Data 3RT-qPCR and ChIP-qPCR primers
Genes (10): TMEM167B, RNF207, NUCLEOLIN, NOLC1, DDX21, MRAS, YAP1, RAF1, MRTO4, MYBBP1A

Column: ncomms10153-s6.xlsx-Pre-ranked_gene_list_MYC_Target-Supplementary_Data_5_GSEA_analysis_of_c-MYC-bound_promoters_in_control_HFF_MYC-ER_cells; ncomms10153-s5.xlsx-TSS_3kb_plus_RNAseq-Unnamed_2; ncomms10153-s5.xlsx-TSS_3kb_plus_RNAseq-Unnamed_16
Caption: Supplementary Data 5GSEA analysis of c-MYC-bound promoters in control HFF MYC-ER cells
Genes (389): RPL23, SNRPD1, CCDC80, PDE12, CRACR2A, THNSL1, SPDYA, NFKBIA, SLC25A37, UTP3, WNT2B, DUSP2, TMEM164, TRIB1, TRIP6, PLAU, PRPF19, GJB3, PLTP, MID1IP1, HSPA9, NEK3, NOP16, EEF1A1, PWP1, REPIN1, SUCLG2, RPL37, TSLIG3A, MDM4, RIOK1, ARL1, METTL1, REXO4, AARSD1, RNPS1, AIRIM, PTRH2, B4GALT2, PSME3, RPL18, OSGIN1, ZBTB40, IMP3, TNPO2, URB1, NIT1, ARHGEF7, NPM1, RCCD1, SRSF7, MAPKAPK5, PIGL, EEA1, SFXN4, DIRAS1, SLC25A10, FAM149A, MRPS15, CAMKK2, RPS8, TESK1, RIN1, RAD23A, AVPI1, ASS1, CAMKK1, RASGRP3, MRAS, FABP5, DIDO1, SMARCAD1, RTKN, RPL23A, HSP90AB1, MAP2K2, SMAD3, THADA, PLK3, MAFK, HCFC1R1, ARRDC2, DPH1, MRGPRF, STAG1, XPO1, CAD, PIP4K2B, RPS15, PPP1R3C, NAT10, DUS2, CTSK, MDN1, SRSF1, IMP4, ANKRD40, YDJC, STAMBPL1, RPL7L1, CTU1, ADGRE2, SH2D5, TRAF3IP2, FAIM, TGIF2, MYBBP1A, H2BC21, MSTO1, PES1, ICA1L, GTF3C4, AZIN1, TSN, WDR36, RIOX2, RPTOR, MMS19, AIMP2, NFATC4, SF3A3, AHSA1, GOLIM4, SH3PXD2B, TMEM168, EARS2, HPS6, CIPC, NOLC1, AKR1C2, AIF1L, CCDC12, TMEM204, GALNT9, MBLAC2, NAA38, ZNF843, TMEM263, UBP1, LDLRAD3, EXOSC5, PUS7, DDX21, MTERF1, CDX1, ZNF3, CHCHD4, NFE2L2, NR1D1, IGHMBP2, APEX1, MAGOHB, SH2D6, MYO19, KRTAP2-3, PEMT, CNBP, YJU2, NME1, TELO2, FKTN, CABLES1, UTP20, RPS23, IFT38, PAICS, POLI, DCAF17, ZNF747, ARF6, BUD13, ATXN7L2, LOX, FAAP20, CRKL, ADCY4, PRMT5, POLD1, MBD3, UTP11, MTHFD1L, SLC2A5, SLC25A45, IFRD2, ITPRIPL2, SPG7, TOMM34, EEF2K, GPATCH1, MATK, PDXDC1, SCAF11, FOSL2, NME6, BHLHE40, WDR74, CTHRC1, RPP40, SPAG7, UTP25, OSBPL1A, RPL10A, CDC42EP1, DCP1A, LONP1, MPHOSPH10, NOCT, KLHL18, SCAND1, PRKAG1, NUP35, CASC3, ZNF239, TIMM22, TBCC, E2F5, ESRRA, U2AF2, BEST4, HSPB6, TFB1M, GTF3C6, MRPL1, ST3GAL5, MAT2A, ZCCHC7, HBA1, AATF, MXD1, DEPDC5, PPIA, TSPAN4, BCKDK, ZNF573, CNNM1, AMD1, STAT6, EIF4A1, BLCAP, SUPV3L1, FMNL2, SFXN3, MRPL54, MTF2, ITPA, ANO6, PEBP1, SPHK2, GLRX2, NEFL, TRPC4AP, FGD4, LDB1, RSL1D1, AK2, TIMM29, STARD9, CIART, GTF2IRD1, NUDT5, TIMM13, NOL7, PREPL, EIF4E, SIGLEC15, SMAGP, PDLIM4, MXRA7, DCAF7, FBXO31, CDC42EP2, SGTA, HMGA1, BTN3A3, SPATC1, MRPL42, IRF2BPL, CSE1L, SLC4A7, RPL6, SLC25A22, SPHK1, ABCF3, CALHM2, GRPEL2, TENT4A, ACTN1, KATNB1, KCTD5, GABPB1, SLC16A3, TBL1X, KLHL21, RPS29, CD63, PAK1IP1, TJAP1, KCNQ5, HPX, G6PC3, PABPC1, MSL2, GPX1, ZNF583, ANAPC7, PPP2R3C, SERPINF1, NPW, PRPF6, CCT3, GDNF, HNRNPF, TGFB3, BCCIP, MYC, MXI1, DIAPH1, RRP8, EPB41, RPL29, PGK1, METAP1D, UBE2D2, EPRS1, VWCE, HSPB8, TMEM33, TTL, HOXA10, SLC25A39, NLE1, RPL27, RPL18A, ETHE1, CENPA, IARS1, ACBD6, HMGA2, NEURL1, SH3BGRL3, USP46, PFAS, ZMYND8, PDIA5, DHODH, ABCC10, TRIOBP, DISC1, PTPN3, RUNX1T1, SPRYD4, INO80, NUCLEOLIN, ZNF20, TFAP4, STAT3, NDUFS7, PPIH, PRPF4, POLD2, PCCB, KLF6, TSC22D1, CLN6, TXNIP, CHFR, KLF16, GPN3, CCDC86, CLYBL, NUMBL, MRPS23, GBGT1, AKR1A1, ADGRA3, SRXN1, HRH1, SCFD2, GET4, SLC39A11, RPLP0, MED26, CLEC11A, ABCC4, PARVA, LARS1, HK2, BNIP1, RSL24D1

Column: ncomms10153-s5.xlsx-All_peaks-Unnamed_17
Caption: Supplementary Data 4Results of the ChIP-seq experiment with c-MYC antibodies
Genes (1570): SYNPO, PRKCE, TIMM22, BLM, HPS6, KCNAB2, SMAP2, FGGY, OXTR, MROH5, UTP3, SLC27A5, SFRP1, PLPP1, RTKN, COLGALT2, HERC6, RPL36A, CENPA, PAQR5, NFE2L2, PTPRH, PNMA2, CCN6, NDUFAB1, HCAR2, PAQR7, NDEL1, MTNR1B, HSF2, DHX33, LPIN3, TMCO4, POMT2, SH3GL1, EIF3B, NBAS, SF3B6, ST3GAL5, CFDP1, FAM149A, MON1A, SCFD2, TUBG2, CBLB, ARID1A, ITPR1, TPD52L2, ZRANB1, FAAP20, EMP3, POU2F1, KLC1, PPP1R35, PHLDB1, GRN, TUBA1B, AMN, MAP1LC3C, CYP26A1, ABLIM3, TENT4A, TMEM204, TOX2, RIN1, MCM5, SYS1, PLXNA4, ZBTB35, ANAPC7, NOP53, FAM78A, NAV2, NUPR1, KCNQ5, FGD4, GDNF, CLEC3B, GNG7, SETDB2, CAMKK1, CLDN14, SLC25A26, KPNA1, ZNF573, NKPD1, DZIP1, NFIL3, NOB1, RSL1D1, MOV10L1, PCOLCE, ATP5MC2, CCR3, CIART, MAD1L1, TMEM147, ALS2CL, TOB1, PLCB1, TK2, PLXDC1, FDXR, NEDD4, SUPV3L1, CIAO3, ASXL2, GNA12, CIZ1, SMAGP, KDM4C, RCCD1, REXO4, CD55, LZTS2, PSAT1, ELOVL6, COX20, CTNNB1, RUNX1T1, NR1D2, HBA1, CASC3, TRIM69, CYSLTR2, GLI2, KSR2, OLIG3, MRPL23, DNAJC6, CTH, SIX2, TSKU, REPIN1, CLIC5, GPATCH4, S100PBP, CLYBL, INTU, AFAP1L1, SP3, TSPAN11, CXCR4, MTHFD1L, PRR15, ZNF250, COL24A1, MCC, MMP2, ADAMTS1, MC1R, LRRC74A, FOXP2, MRPS15, LCT, DOCK6, ASB2, SEMA5A, PDE12, PUM3, TICAM1, OPTC, RND3, AHSG, SEPTIN9, RABGGTB, SPRED2, ESR1, KRTAP2-3, SPATA31D1, RECK, NARS1, FRMD1, MNT, MB, ATXN10, CPN2, VPS4B, KCNJ15, TYSND1, SORCS1, URB1, ECHDC3, NR3C1, THADA, TRUB2, TSEN2, PTRH2, KANSL2, SMAD6, ITPRIPL2, H2BC21, NT5C2, AMOTL2, LMTK1, PYURF, ZNF583, CD320, AP2A2, FOXK1, LPP, CD63, TRABD2A, PLXNC1, COL6A3, ZNF217, RPP40, B4GALT2, BDKRB2, PAXBP1, DYNC2I1, ANKRD40, CCDC12, SCHIP1, GNAI1, EGFR, ARL15, NFATC4, FNIP1, NXN, TWIST2, RPL10A, PPP2R2A, ADARB1, NARS2, EPB41L2, IRF2BPL, PTGS1, POC5, PPID, FEZF2, SMIM18, SULF1, LTBP2, SLC22A23, SPG21, PRPF4, TMEM164, HTRA3, CRYGN, EGLN3, RFX1, AKAP10, TSPAN4, SNX5, ATG16L2, ATAD3B, GLRX2, PID1, GORAB, PHLDB2, DCLK3, EIF2B1, SMAD7, U2AF2, EVC, INA, RCC2, RPL24, ETS1, TMEM33, HSPA9, MAP3K1, RBM43, OSGIN1, ERLIN2, THOP1, PLTP, EPB41, LGALSL, LIPH, CD83, CLN8, MPG, IRF2BP2, RPTOR, RNH1, NCR3LG1, DUSP2, FABP6, MCHR2, THEMIS2, UTP20, CREB5, GPATCH2L, RALGDS, KLF2, ALOX5AP, HNRNPF, HEPACAM, UQCC6, DPEP1, AK2, EMP1, RNPS1, IPO7, KIAA1549, SHBG, KLF16, TMBIM1, CYB5B, RAB10, PRR14L, TACC1, PPP1R3G, TNP1, LDB1, C1orf122, CFAP410, SLC35F6, DNAJC2, PTK2, ADAT3, YDJC, CFAP251, KIF13A, TTL, LHFPL7, PDZD9, E2F3, TNRC18, AMD1, SLC6A6, CDKN1A, CCDC57, ANKRD30A, TEX44, RHOD, GPRC5B, HNRNPU, AMZ2, NDC1, STARD13, KCNU1, ADGRF1, MAP7, AHSA1, STYXL1, PLAC1, TSSC4, PNPLA7, ANO6, TUBGCP3, SLC7A5, HLF, HSPB1, C1QTNF1, EIF4EBP1, CALHM2, TAS2R1, NEK11, BOC, ADAMTSL1, SPARC, LRTM1, G3BP1, THNSL1, LYL1, LTA4H, OR4F6, ITGA5, RPS14, RHOT1, MTMR10, BMP1, CEP162, PDIA5, AHNAK2, OAT, GLUL, MAPKAPK5, ATP5F1A, MPP7, PPCDC, ICE1, TRIP6, NAA38, DDX19A, PLA2G4A, DOK1, TEAD1, CELSR3, MRPL42, ZNF239, ATP6V1F, OVCH1, STARD9, GNA15, PLEKHM2, PLXNB1, CRIP2, USP2, PIEZO1, ADGRA3, RPS29, APEH, TRIO, E2F2, MYH9, PRR7, GFRA2, DUSP1, PLD6, SIGLEC15, SCOC, CLIP2, AQP11, LAG3, TMEM217, TRIM55, MED26, GDF15, CTU1, HMOX2, TSHZ3, PPM1A, AGFG2, STAT3, CFAP20DC, PRSS38, KIF2C, NRROS, COXFA4, CYP2A6, PSEN2, EHD2, RAVER1, ELOB, FMNL2, ABCA1, HSF2BP, SSX2IP, PPP2R3C, LPIN1, MICALL2, ATP8B1, TUT7, DUS2, RPL5, CPLX1, HEXD, CARD16, TGIF1, MAP3K7CL, CYP11A1, OSGEP, TP53I13, SQSTM1, NANOS1, ANGPTL4, RPS3, OR2B2, KIAA0930, CLEC16A, UBE2Q1, TKT, MAML1, MRPL21, ZNF839, CST4, GSDME, CDC123, HRH1, AEN, TNK2, DRD1, STAT6, LFNG, POLR1B, MTRF1, HES6, HBE1, OSBPL1A, MANBAL, WARS2, HHAT, HOXA10, MADD, RELL1, ZBTB40, NCS1, CAV2, BHLHE40, EEF2, AGXT2, POU2F2, PPM1H, DISC1, ZZZ3, SERPINF1, CTHRC1, PLAU, ULK3, PTK7, AKR1B1, NIT1, HSPG2, GTF2A1, CYB5D2, CDC42EP2, ECE1, AHCY, TMEM120B, RPRML, AP1G1, TSC22D3, FANCF, TMPRSS9, TBCC, FIBIN, PSD, SMYD2, CYTH1, EIF2AK1, YAE1, LAPTM4A, SPHK2, BUD13, THOC1, PCBP3, CDC42EP1, RIPOR3, KRTAP2-4, CMTM7, DSEL, BCOR, SFXN3, MRPL43, MRGPRF, MESD, GOLGA5, SIRPA, DPYSL2, MAP2K3, ASIC4, GOLPH3, ATXN7L2, TMEM168, JADE2, TMEM17, BLCAP, E2F7, POLD2, VASN, RPL18, CRKL, FXYD3, CHMP6, TNPO2, VPS51, ABCC10, ERCC1, STEAP3, CREB3L2, ZNF202, SPTBN1, TMEM71, GTF2E1, MLLT10, BEAN1, ITPR3, TTYH3, PACRG, SPCS3, SLC12A9, NRP2, MXRA7, FGFBP3, SAP30BP, ZCCHC7, ANGPTL2, PNPLA3, HNRNPH1, WHRN, PSMB1, SLC14A2, H1-0, GTPBP10, MID1IP1, DHX34, GNL3, NUDCD3, TNNI1, TNS4, UBAP2, COL4A1, UBP1, TRAM2, GOLGA6L7, CHDH, ESM1, RPN1, RPL34, PRKAG2, ADH1C, SASH1, G6PC3, ZIC4, MRAS, NFATC2, AHR, GALNT2, GMPR, RIMBP3C, NR2F2, ZNF395, YBX1, SLC1A2, TCL1A, ADAM12, KLHL18, IFRD2, CAD, ASS1, PEMT, FOXJ1, PRMT5, SPIRE1, PTPN3, CLN6, RDH14, TELO2, POLE3, PRR5, SEPTIN5, PRKAG1, SOD3, FOXRED2, HSPB8, MED30, CLNS1A, LRRC32, ARL4C, CENPX, LPGAT1, TMEM263, MBD3, IER5, FAIM, CD109, ZNRF3, NREP, RTN4R, ALPK1, KLHL21, LONRF2, TCF7, PPIA, RNF44, CTDSP2, KCTD3, SPRY1, RGS9, NUP205, SMAD3, NOP2, COL6A6, PHB1, HNRNPR, DNAH1, SNTG1, DCANP1, MCFD2, CCDC86, QTRT2, MYC, SH2D6, ITGB1BP1, PRDM15, WWOX, EIF2B3, FOXL1, ADGRE2, FAM167A, PROK1, PSG4, LPO, SMARCAD1, FAN1, C17orf67, MTF2, ELP3, RPS8, NSG1, TOB2, MTAP, JARID2, PTGFRN, TGIF2, XBP1, YBEY, SMARCB1, PCNP, SUSD6, ZFP36L2, SPAG7, NEK10, ADORA2B, HDGF, NXNL2, RPLP0, SLC25A45, RASA3, ETS2, PNO1, ROR1, ANKRD2, DNAJB6, RFX2, PPP1R3C, RASGRP3, PREPL, CNNM1, VSTM1, ACTBL2, PSD4, PLB1, TRIB1, TCOF1, CLINT1, GATA2, CHCHD4, GPATCH1, DGCR6L, HMGA1, NNMT, PRMT1, HNRNPDL, ANKRD11, PSMA5, DUSP7, SLC16A3, SLC28A3, PTH2R, TJP1, ZNF608, RUNX2, HPX, MAFB, HSBP1, RBM28, TSN, RAD50, MEGF9, TBL1X, MPDU1, ZFP36L1, ALCAM, ZNF552, SH2D5, CSRNP1, MDM4, GRK2, GTF3C5, CDC42EP4, CNOT10, AGO2, IMP4, SIN3A, MKLN1, FBLN7, ST3GAL4, CYP2R1, KATNB1, EEA1, PDE4D, MARCHF4, CSDE1, RAB11A, PDGFRB, KIAA1755, UFSP1, PSCA, SLC9A1, METTL27, SUFU, TAF1B, ALOX15B, SPHK1, APMAP, SLC38A4, MDN1, PLA2R1, AZIN1, SLC45A1, ITPKB, DAAM1, MGA, LAT, USP10, ADGRE5, NFAM1, STAMBPL1, GLDC, APEX1, EPHX1, ABLIM1, GPC1, MARVELD1, RGS4, LUC7L3, FADD, ACOT7, AP5S1, SGSM2, RPTN, PITPNC1, CENPV, FAHD1, RGS3, NAT10, HIBADH, NMT1, SNRPD1, PRDM1, RGMB, ATR, TNFSF4, HCFC1R1, GK5, PFKFB3, NEK3, HES1, FSCN1, LMLN, NABP1, TIMM29, PTGES3, TIMM13, PARD3B, NDUFAF6, FBL, TRPV4, VPS37B, RARS1, FHOD3, MAP4, TNS3, ELOVL7, STK10, HIRA, PKDCC, NCOA1, PIGT, GSE1, SLC25A22, CFAP97, EPS8L3, CORO1C, DPH1, ZNF628, PRRX2, GLI1, SLCO4A1, HDAC4, MDH1, MYBBP1A, POLR1A, CWF19L2, NUF2, TOMM34, UTP11, MSX1, ELAC1, GTPBP3, CSNK1D, PES1, XPO1, GPR156, NIPAL4, ZDHHC7, VAPA, NGFR, PKD1L2, MGAT4B, LARP1, ROPN1L, PA2G4, SLC1A7, PDGFB, PCCB, SECISBP2, KLHL31, FOSB, IQCJ, STC1, PTGES3L-AARSD1, ESRRA, BCAR1, PLEKHG6, KCTD5, GJA1, ANKH, RPL6, UPF3A, APOC1, RRP12, DNAJC15, TDRP, C1orf226, HIVEP2, IGHMBP2, TBC1D1, ZCCHC10, NLE1, SLC35D4, L3HYPDH, STPG4, NEURL1, ACR, RNASE12, RPL18A, SLC25A39, MAP2K2, POLRMT, ITPA, PYGB, DST, DEPDC5, SUCLG2, MEF2A, IGFBP3, TUBA1C, LYZL2, ARHGAP12, YBX2, MAT2A, SPTY2D1, LATS2, COL18A1, GRAMD1B, GSK3B, GRK5, POLD1, IFT38, TJAP1, KAT6B, SLC35A4, PHC2, SERBP1, PAICS, ATP2B4, TMEM244, NPC1L1, TBC1D21, OLFM2, SLC25A10, GBGT1, ALDH2, YBX3, C12orf71, XRN2, WDR36, SLC39A11, ZNF469, FGD2, SOX8, TMEM184B, SFN, VWCE, SPATA12, SGTA, IFITM10, VAPB, SLC25A51, FKBP10, SURF6, ATP11A, ZBTB44, CRABP2, NDUFAF4, THBS4, CHFR, ABCF2, HIC1, DDIT4, PIGL, FER1L6, IDE, ZNHIT2, SMIM20, YJU2, LMX1A, WASF2, FGD1, RUNX1, LMNTD1, TMEM106C, TMEM270, THBS2, DIRAS1, NOC3L, RAD51B, FKBP11, PGAM1, XCR1, CLEC11A, FKBP1A, SPATA2, CAMKK2, UBE2I, NSD2, CPEB4, SLC67A1, PTDSS2, FAM216B, GATD1, MYEOV, WDR74, APOLD1, ETHE1, JAK3, KCTD1, CCDC149, LDHA, LIPC, SNN, BAG3, TARS2, PRPF19, THRA, PSME3, GABPB1, GFI1B, ARRDC4, LAMB2, BBC3, STAG1, RPS15A, METTL1, FLT1, EARS2, SMARCD2, GRPEL2, KATNAL1, ZNF20, CSE1L, PRRX1, PLK3, CACTIN, POLR3C, PCIF1, AGL, ZFPM2, KIF26B, AMPD2, CARD10, LBHD1, PTPN1, NAA20, NME1, CREB3L1, PPAT, GADD45A, MARCHF3, RANBP2, NPR3, RASGRF1, EOMES, NUDT5, TMEM98, MLST8, GRIA3, MSTO1, ZNF706, CCDC80, LAMC2, SPG7, MRPL1, GAPDH, PPIB, LOX, KDM4B, ZMYND8, NFKBIA, THAP4, DIAPH1, CELF4, PTPRB, AQP9, ARHGAP22, CAPZB, BMERB1, STAT1, MPZL1, FTL, PPL, ACTN1, DCHS1, GNGT2, EMX2, HSPD1, SPEG, CCDC85B, SS18, ZNF785, CCT3, MMD, FANK1, CTSK, CHI3L1, SLC4A7, ANO4, GET4, ASB7, SLC46A3, RPL22L1, FBXO7, SCD, RNF24, ZHX2, NACA, AIMP2, NME6, PDXK, MRPS22, PARP3, TMEM248, CDK5RAP3, DDX21, TBC1D22A, PDLIM4, SPDYA, SLC22A4, SDR39U1, PARP16, POLI, NRAS, LYZL1, RIOK1, CCL26, ADAMTS14, MIDEAS, CDC7, BCAR3, CLXN, LONP1, MMS19, RUVBL1, BCL10, DDX1, LOXL4, SRC, ORAI3, GALNT9, LRRC58, TSLIG3A, RPS16, USP36, PSMG4, MBNL1, ZSCAN20, TBC1D2, GPR153, TRAF3IP2, ZC3H10, SETD7, EGR4, TNFRSF19, CATSPERD, TRIB2, ZBTB45, SLC16A1, SEC16B, NUP35, SGIP1, ARFGAP2, NGF, SLIT2, ADAM28, PHLDA3, DAB2IP, TIMP3, MTERF1, ADGRL2, FDX1, COL6A1, KIAA0232, IPO4, ARL1, SEC14L1, EIF4A1, IFI16, LARP4, RNF207, MKX, ITGA6, CFAP184, CHST12, TUT1, PEBP1, MTUS1, TLR5, FMN2, FHIP2A, PABPC1, NPM1, IL6ST, CASP8, SLC39A3, GTPBP4, CITED2, MSL2, PUS7, BRI3, EED, GYPC, SP1, DYNLT4, GAP43, NPW, GSN, JAG1, IFNGR2, AP2S1, ZNF580, UCHL3, SH3BP4, HIF1A, FBXL4, TCF7L2, PARN, STRN4, XPO6, COL6A2, SERPINB9, HES2, PI4K2A, BMF, SLC19A2, GJB3, SPRY4, SLC12A7, GTF3C6, RPL39, SYNCRIP, CCND1, CYP26B1, BPNT2, APRT, DNPEP, GOSR2, ACBD5, TFPT, PWP1, TXNDC5, SHANK2, CTBS, ZNF529, ST6GALNAC6, GRB10, NFIC, BACH1, GCNT1, AMIGO2, B3GALT2, SERP2, AIF1L, ANK1, COL1A1, BCCIP, BCL2, SCUBE1, FNBP1L, RPH3AL, AKNAD1, DHODH, MRTO4, DRC8, EIF3D, PDXDC1, DUSP5, LRFN3, FOXE1, PTN, DPP9, HK2, XYLT1, RPL27, TRIOBP, PCID2, EML1, ENDOU, SCN4A, MICAL2, TAF5, CISH, RPL29, BNIP1, SPATC1, GTF3C2, SIPA1L3, GPN3, ZAP70, COL5A1, YIPF2, SNX32, ARFGAP1, SARDH, PLSCR4, MBL2, MAFK, PRPF6, SERPINH1, BTN3A3, SMARCD3, WNT2B, ZNF251, CYP27C1, ARHGEF2, ITPR2, MTURN, GEMIN5, RSPH3, NAV1, NSMCE2, HEXIM1, CCDC112, CD44, ZNF3, BCL3, RACK1, HMGA2, CATSPERG, PTH1R, SPRYD4, CCDC200, GSDMA, CDK6, AMZ1, HM13, SLC39A10, CYB561, SPP2, CCDC6, APBB3, ARHGEF16, IARS1, GREM2, ZFAT, ZBTB4, PVR, NOTUM, BRINP1, KIAA2013, GABARAPL2, RAD23A, KCNG1, HNRNPL, PLXND1, SVIL, MXD1, SH3RF1, KMT2D, NEDD9, CEP68, STK17A, TFAP4, MATK, PARP1, CA4, BTBD9, SORL1, JUN, PAK1IP1, UBE2F, HS3ST3A1, PPP4R4, NIBAN2, HPDL, SLC3A2, RPL35A, MXRA8, GALNT7, PGF, FOXP4, MRPL20, CLK3, FAM50B, YWHAZ, CREG2, GLMP, BCKDK, MTHFD1, INO80, EFL1, AIRIM, ZNF331, ZFP64, NXT1, TRPC4AP, TCEA3, DCAF17, AKR1A1, SLC25A32, RPS11, SACK1C, DCAF7, CCT5, SOWAHB, SMG6, PFAS, TESK1, GSTT2, DLC1, RFPL4B, PPIH, XDH, PSAP, MED15, PANX1, DNAJB2, NENF, RPS18, ZNF485, ZNF165, P2RX2, DSTYK, ARRDC2, THSD4, HHIPL2, MBLAC2, KLF6, AKR1C2, NRBF2, LRP12, MXI1, LYRM1, TRMT44, SMARCA4, CLIC6, MPHOSPH10, HSP90AB1, MRPL54, TMEM14C, ZNF438, MYRF, BEST4, OSR1, PTBP1, ADAMTS2, RASSF2, CPA1, SDCBP, LARS1, FLRT2, OSMR, CST2, PIK3R1, SSTR1, SH3PXD2B, RPL17-C18orf32, NOG, HUS1, RWDD1, RPS23, ID3, SCGB1A1, P4HA2, DIDO1, RUNX3, FARSB, FANCA, PRLR, GTF2IRD1, ZNHIT1, E2F5, TPP1, CLCF1, RPS15, TGS1, NOCT, GABBR2, PITPNM2, PIN1, PPIF, INSYN2A, TMA16, ZC3H12A, RAB11FIP4, ARL2, C3orf70, FABP5, CROCC, HSPB6, DUSP4, IP6K2, FOXF2, SRSF7, BSG, GLOD4, GPX1, NOP16, BDH1, RAB33B, FKTN, AKIRIN2, VASH2, KDM6B, ABCC4, NFIX, FKBP5, ZNF648, SFXN4, ADCY4, MTCL2, COL13A1, UQCC4, KLF4, NR1D1, APCDD1, MRPL3, EXOSC5, NUDT1, NMBR, EXTL1, UBE2G2, SLC7A4, EBNA1BP2, AVPI1, ADGRA2, ARHGEF7, ABCF3, EIF1AX, CABLES1, TRNP1, CRACR2A, RNF175, GGA2, STK32B, EIF5A, COLEC11, HJV, PLCB4, AHNAK, TMC1, EDC4, RPL22, KCNMA1, PXDC1, SACS, C15orf40, LGALS3, DUS3L, SEMA6B, HS6ST1, KCNJ6, MRPL37, PRKCZ, EPRS1, NOLC1, PRL, LRMDA, P4HA1, RPL36, MISFA, FMOD, SPIN1, ZNF843, ZNF521, FZD7, HECW1, TSPAN2, NCBP2, UBE2D2, RLIG1, SMIM3, SCLY, SIRT4, CIPC
